Paper: PMC6145844
Source: Rummagene, which extracts columns of genes from supplementary tables. Genes are given as human symbols even where the study used another organism, and not in the table's order.

Column: v1.xml-Table_1-2000-2018_QIAGEN_All_rights_reserved
Genes (26): ADCYAP1, RELA, TWIST1, SMARCA4, HGF, IL1A, KDM5A, IL1B, GDF2, SP1, SMARCB1, RICTOR, IL6R, INHA, IL2, FOXO3, EGR2, IRF8, STAT3, PTH, GCG, IL6, GATA2, MITF, KITLG, ESR1
